Gene lists read by software from the paper's tables and supplementary files (Rummagene). Names were converted to human gene symbols, whatever the organism studied; row order is not kept.

Genes (9): CD44 CD46 CD59 CD9 CD99 CHCHD5 EPCAM L1CAM MICOS13
Column: sensors-24-04523.nxml-Table_4-Unnamed_0

Paper: PMC11280603
